Paper: PMC5422964
Source: Rummagene, which extracts columns of genes from supplementary tables. Genes are given as human symbols even where the study used another organism, and not in the table's order.

Column: 13046_2017_536_MOESM4_ESM.xlsx-Gene_List_CC-EOC_vs_NE-Unnamed_3
Caption: A total of 1**4**  Differentially expressed genes in clear-cell EOCs compared to normal endometrium. (XLSX 337 kb)
Genes (894): SPARCL1 ITCH CACNB2 C2CD4A CLDN4 KIF26A PCDH7 AKR1C1 TSPYL5 PARPBP RRM2 UPP1 GUCY1A2 S100A11 FRMD6 MGP TK1 TMEM144 EBF1 ARHGEF7 RBM5 GRB14 HOXD10 CTSK TCF7L2 ALDH1A2 F11R MCM10 MSX1 SUSD4 FOSB RBM20 CHPT1 ELF3 CNRIP1 FKBP7 REEP1 EVA1C TDRKH SNED1 CEP55 NES PCDHB5 TACC1 ASPH AIF1L COL8A1 CRISPLD2 E2F8 APOBEC3B ACTA2 ZNF521 PTHLH SELENOI SHISAL1 PBK CSDC2 TAFA5 IGFBP1 LIN7A CDT1 PLS1 EPB41L5 ADAMTS19 APCDD1 ZCCHC12 QSOX1 TYMS MAF KCND3 ASPM C14orf132 SLC28A3 IHH ADGRA2 KIF2C SPINT1 GREB1 FCGR2B CDC6 MACROD2 TFPI2 ASPN PPP1R14C RNF180 MAP3K20 DEFB1 NPAS2 JAM2 HOXA5 TMEM200B ROR1 MTFR2 ARX ABCG2 FAP MARVELD2 CGN SLC39A11 NDN DCHS1 MMP2 DPP4 SHISA2 DEPDC1B MUC1 ITM2A IL18 RORB MAL DHFR KPNA2 LSR SFN EPN3 KIF14 PI15 GDA GJB2 TWIST1 IMPA2 ERVMER34-1 C11orf96 NR4A1 DDR2 MT1E TBX3 CNTN1 NR2F1 COX7A1 EPB41L4B FAM162B ESR1 CNN1 C9orf152 CYP2C9 MKI67 RAD51 MAL2 BUB1B SEMA6D SACK1D DCN PCDH10 HSD17B6 RBM24 WDR86 PAMR1 RNF144B TRIP13 TRO ADIRF CDS1 DUSP1 HIC1 TPM2 RORA IGDCC3 UPK1B HPSE THEMIS2 ABHD11 PIK3R1 GALE DESI1 CCNB1 GAS1 ERICH3 HSPB7 SSBP2 ST8SIA1 HK2 IDH2 POLQ PDZK1IP1 BAIAP2L1 PDLIM4 CTSC RAMP1 SGK2 SLC7A5 ETS2 PRLR MCOLN3 RSPO3 CFAP221 TACC3 PAPPA ADAM33 FGF2 CLIP3 AXIN2 PGBD5 COL21A1 CENPN ADRA2C COL4A6 PLPP5 ST14 GLIPR1 NDRG2 CCL18 ABI3BP C1orf116 EXO1 ECT2 CD36 DNM1 SKAP2 JAZF1 C1QA FOXM1 GZMK ROR2 TMPRSS4 TNS1 TRPC4 RAD51AP1 MEIS1 SLC35F5 CSTA SHCBP1 RASSF6 TPD52 MAMLD1 CCDC85A ARHGEF26 CD24 DST ARHGAP20 NID1 AURKA PGM5 GINS1 OGN KLK8 C5AR1 MND1 SLC12A8 CXCL8 NQO1 TNFRSF12A LAMC1 DNER CDCP1 VAV3 RAB15 EPS8L2 DLL1 DHCR24 BICC1 PKIB LLGL2 RACGAP1 WNT4 PWWP3B SYNE1 TAGLN TMEM200A ADM CDK1 GPR22 ASXL3 PCDHB4 SLC39A4 SLC44A5 SERPINF1 KLHDC8A SFRP1 NICOL1 ADAMDEC1 PCDH18 TGFB1I1 CENPE GTSE1 RGS2 SLC41A2 IRS2 BHMT2 OCLN MFAP5 NAALAD2 HOXD1 JPT1 PROSER2 PGR DIRAS2 S100A9 OLFM1 MEIS2 RGMA PMP22 ALDH3B1 OLFML2A KIF23 KCNJ8 ADGRD1 P3H3 ITGB8 F2RL1 LGR4 SEC14L4 PAX8 DPY19L2 MOXD1 MAMDC2 PIP5K1B CDH13 AURKB MMRN1 PDE8B SERP2 MASP1 IRS1 DNAJC12 COL4A3 PMEPA1 SACK1B CAPN6 CLU HOXA10 RNASE4 CCBE1 CP SLC45A4 WIF1 ZIC2 ENPEP OSBPL3 GDF15 TLCD1 ARMCX1 KLB TGM2 GRIA2 SNCAIP LDB2 CCNE1 BNC2 MAP7 DPP6 ANKRD22 CACNA2D1 ZNF703 C12orf56 TWIST2 EMX2 LTBP4 UBE2C TIMP3 CTNNA2 F10 B4GALT1 ESPL1 JUN IGFBP6 RTL5 MCM4 NTRK3 MISP MGST1 SLC29A2 SLC24A3 PBX1 AVPR1A CST6 HOXD11 NCALD COBLL1 ADAMTSL1 DLGAP5 CAPN13 JPH2 MICU3 KLF5 CDH1 STON1 PDGFRB PHLDA2 LRRC2 RHPN2 DACT3 KCNJ16 NHSL1 ACTG2 GRHL1 FOLR1 ERO1A FOXP2 TPX2 P2RY14 FXYD1 PCDHB7 NPR2 SLC3A1 MYLK STAT1 GGH ANKRD29 PARD6B CXCL1 GALNT3 IQGAP3 BUB1 TTK GNAL VNN1 PLCE1 CTHRC1 PCLAF AKR1B10 ADGRL3 SHISA6 FGF18 PTTG1 ANO5 PALLD EFNB3 IRAG1 ARSJ GPRASP1 PPP2R2C CTSV CACNA1C ITPKB RAB11FIP1 CLMP OLFML3 TFCP2L1 EIF3M TMPRSS3 TNFRSF19 WDR72 PKHD1 CENPF CACNA1D LDLRAD4 AXL ACKR1 THRA ATP6V1C2 MYO6 ATXN1 BEX1 SOCS2 TIMELESS LIPG GABBR1 MFAP4 IL1RN WNT7A PRRT2 LUM ARID3A LAD1 CECR2 LPCAT2 INAVA SCNN1G LRATD1 PCDHB15 FAM199X ANO4 SERTM1 PKP3 MPPED2 LOC728392 SAPCD2 ZNF516 BCO1 PRR11 TLE4 ESRP1 C8orf88 EIF5A PABPC4L ECRG4 JAM3 FGFR2 DPT AKT3 CHRDL1 FRK NAP1L3 PRICKLE1 KCNMA1 TCEAL2 KRT7 IGF2BP3 SLC11A1 EFS RERG PDZRN3 HOOK1 EPHB2 SACK1H LRFN5 VPS37A KISS1R EPPK1 NDNF COL12A1 SCIN NMU SYNPO2 FREM1 FOLR3 BMAL2 EDNRA ZNF165 HPGD JAK2 SFRP4 TMEM45B MYO5B NAP1L2 TSHZ3 KIAA1210 EPS8L1 CCL21 PTGFR TMEM47 APOL1 KYNU FXYD3 MET CD248 SORBS1 MFHAS1 ANK2 FLRT1 THBS1 MXRA8 FGF13 TMEM158 ZCCHC24 NUDT11 CDCA8 STIL TRH RHOF SLC7A11 GASK1B PRSS12 TCEAL7 CDCA2 ISLR MYL9 KIF4A EYA2 MRGPRF CD2AP RUNDC3B CPED1 GATA2 KIF20A S100A8 ANOS1 CDC25C S100A10 ECM1 ECM2 MYOCD PLEKHH2 SLC47A1 TTC39A FGFR3 DACT2 SPP1 FHL1 SNAI2 PRRG4 TOP2A APOC1 WFS1 TMEM132C FOS SFTA2 PIMREG CDCA5 GFUS CLDN11 GABRP CHMP4C AP1M2 TNFAIP6 ESM1 HMGA1 GLDC MAD2L1 HMMR IL17RD NRG2 RBM47 PSAT1 XDH PDS5B AR CYBA RUNX1T1 IGSF3 ATP1A2 NDP NUSAP1 KIF15 SDC1 ATAD2 ERBB3 PTCH1 TNNI3 ABCB1 ACE2 PTN MYH11 FANCI CLDN7 GAREM1 ZWINT EDN3 ENPP2 FOXL2 DTL MNX1 ELAPOR1 MEX3B EPDR1 EMP3 CA2 CPA3 C1S SLC7A2 KANK2 RASSF8 HOXA11 NEK2 HAVCR2 ADH1B ATL3 SLC38A1 NCAPG MME KCNG3 CA11 LRRC8E PER3 SLC6A13 TSPAN12 PDXK RIPOR2 TAGAP SCNN1A RYR1 ADAMTSL3 TNFRSF11B MMP12 KIF26B COL14A1 NPY1R ST6GAL2 FIBIN TRPC1 VEPH1 CLEC2B SMOC2 LMOD1 PTCHD1 BACH2 ZNF711 NPAS3 ALDH1A1 LRG1 NLGN1 LRRN4CL SCUBE2 SGPP2 BLNK PAX2 C19orf33 DACH1 ANLN WNT2 IL20RA CDC20 PRRX1 DEPDC1 GULP1 GREM2 PLA2R1 TCF4 POU2AF3 DOCK8 ZNF540 EMILIN1 TPSB2 CDKN3 GBA3 C12orf75 OSR2 TUB EMCN KIF18B CCDC80 RAB3IP PTGS1 CKS2 TPM1 SALL1 AFF3 LRRC17 PCDH19 CHL1 GLI3 COXFA4L3 IGF1 ERCC6L SPC25 PCDHB16 NABP1 PCM1 SCEL PDGFD KCNG1 MT1F CDKN2B DSP UBE2T KNL1 NEDD4L SLC15A1 FGF9 PCP4 DPP3 KRT18 PAK3 FOXA2 HGD ELOVL4 TMEM119 GALNT14 CDKN2A AOC1 COL3A1 MYH14 RHOJ SNCA IL1R2 ASF1B NEXMIF BCHE KRT8 RIPOR3 PDGFRA ANO1 SOX5 SLC4A11 BICDL1 PARM1 SKA3 SLC25A27 IL6 LAMB3 SULT1C2 CNTNAP1 SLC25A16 PNP LAMA1 TSPAN1 VAMP8 DES CNTN4 MAOB PGAP1 CDO1 VTCN1 TMEM35A SLC25A15 COL6A1 PI3 NPTX2 ANTXR2 PPM1L NT5E C1QTNF7 MELK SGIP1 TMEM139 TFAP2A FAM110B SLC6A12 MT1M PPIF HLF GAS2L3 PNKD TNNT1 LRCH2 CYTIP PRDM1 CDCA3 TPSAB1 SLPI SLC26A7 ANGPTL1 TMEM163 FBXO32 SLC7A3 RPRM NUF2 SYTL4 NR1H4 LPAR1 PAGE4 KLHL13 DIAPH3 C7 LEF1 CHRDL2 EFNA1 GLRX LEFTY1 ECPAS DIO2 TRIM29 CXCL12 SVEP1 ACP3 SLC38A4 PRSS8 PPP1R12B RDH10 HJURP TNS2 OIP5 C1orf210 CACNA1G LINGO2 ANG TSPAN2 CHEK1 FOXC1 MGAT4A GPRC5A KIF18A TM7SF2 APOD WT1 FLNB MMP11 TNC PRTG HKDC1 ABCA8 LCN2 KIF11 CYP2C18 ELOVL7 GJC1 FAXDC2 THSD4 APLP2 PRR16 NFATC4 NR2F2 FYN CCND2 ZBTB16 STC1 CD163 B3GNT7 HTR2B OMD PRRG2 PITX2 ARMCX4 NECTIN3 MT1H MT1HL1 BIRC5 PLN MYO15B PVR IFI6 GLT8D2 LONRF2 MMP15 COLEC11 CCNB2 TDO2 SEMA5A DHRS2 KRT19 SMAD9 CTH C1orf53

Column: 13046_2017_536_MOESM10_ESM.xlsx-Fold_Changes_and_Group_Means-Unnamed_1
Caption: average fold difference >2.0 and no additional filtering was applied on them (Additional file **10**)  Differentially expressed genes in siFOXM1 EOC cells compared to siControl. (XLSX 100 kb)
Genes (183): PHF1 SH3PXD2A RO60 DKK1 RFX2 TESMIN CCN1 BBX DRAM1 LYPD6 LNPEP SEMA4F ANKRD1 TLN1 USP53 ILF3 DCP2 MT1F CDK6 SCLT1 POLR3E ZCCHC9 HERC1 ASPM F2R BRWD1 TMEM185B PLEKHM1 CCDC149 IDH3A LAMP2 STEAP3 EFCAB7 ARL6IP1 ALDH7A1 FOXM1 PDPR SAR1B VCAN HSPA8 ARHGAP18 GPR162 PALD1 NUP58 MRAS ZBTB47 GDF11 TK2 ALCAM HTATSF1 TROAP PANK3 GNG11 OLFML2A LSM14A WASF1 RAB15 CIAO2A ANO10 MICAL3 TOP2A GPR87 METAP2 KIF3B KPNA4 PSMD10 MFN1 DYNC2H1 MANEA RAP2B ZFP36L2 CHST15 PLCB4 SLC41A1 GNB1 TMEM50B YWHAH ARID1B APOO SLC22A23 PXYLP1 MMUT CNOT3 SCEL NICN1 RUNX2 CAPN5 XRCC4 PHF3 DDX21 TNPO1 CLIP4 PNRC2 ICMT RASSF2 IL10RB EEF1A1 HECTD1 AKAP12 DHTKD1 ERMP1 TMEM63C MPP2 CEP55 ELOVL7 NEURL1B CCNB1 ARHGAP45 PLS3 TACC2 CENPF ZC3HAV1 PBX1 PRRX2 THG1L RNF144A HERPUD2 HS6ST1 CCSER2 MACC1 SEL1L SNX27 QKI SS18L1 LAMC2 ERVMER34-1 CREM UCK1 ARL3 METTL16 DNAJB6 DNMT1 TOP1MT HOXA5 GSKIP ARHGAP5 VPS54 BTAF1 NUDT15 IRAK2 SLC7A11 CPNE2 SRD5A1 NID1 EMP2 KIF20B MNMIP1 ZNF678 CKAP2 BCL7C KNSTRN CDK19 RORC SPON2 SNRNP27 PRRC2B RNF144B PXK TGFB2 TMEM37 PTBP3 MBNL2 SMAP1 IQSEC1 RELL1 XPR1 NT5DC2 CHPF POGLUT2 PHF8 DDAH1 SYNGR1 MOB3B BASP1 EIF3J HMBOX1 WHAMM GPSM2 CNOT8 ADCY9 MCMBP SS18 LBH

Column: 13046_2017_536_MOESM3_ESM.xlsx-Gene_List_END-EOC_vs_NE-Unnamed_3
Caption: significantly expressed in 26 endometrioid EOCs when compared to 15 NEs (see Additional file **3**)  Differentially expressed genes in endometrioid EOCs compared to normal endometrium. (XLSX 327 kb)
Genes (937): CHEK1 PDE8B LEFTY2 DZIP1 EPDR1 TBL1X TMSB15A FOLR1 COXFA4L3 NDP TMEM47 DEFB1 TMEM100 FREM1 NACC1 SYTL5 LRP8 TMEM200B VCAN RUNDC3B ZBTB20 MEGF10 NUSAP1 KRT8 PPP2R2C MAGEH1 UBE2QL1 PRLR MTMR11 OSR1 PRDM1 ZNF540 CEP55 GLIPR1 CDC20 ATRNL1 SNRPN MYO5B HEPH TACC3 MAP3K20 UST GPSM2 IQGAP3 PLXDC1 LARGE2 PLCE1 CD248 HMMR CTHRC1 PDS5B RUNX1T1 IRS1 TMEM132C PRICKLE2 E2F7 PAPLN CXCL1 ZEB2 ADRA2C ECT2 ARMCX1 SPTBN2 CYBRD1 CENPN GNAL AURKA GABBR1 CA2 IRS4 FLRT2 EPHX2 F10 MCM10 PTPRN2 PLEKHH2 LEMD1 GLI3 TYMS EGR1 PCOLCE MAL2 PTPRB CLEC2B CECR2 ADAMTSL1 CDIP1 VWA1 FAP PAGE4 DAPL1 DST ARRDC1 CCNE1 PNKD SERPINF1 LAD1 MTFR2 NMU PRSS8 ANK2 CNTN4 ECM2 VAMP8 PGR RGS22 FRK CHDH NCAPG PPM1L DES WT1 ERBB3 HOXA5 CDCA5 CASP2 KLK7 CDO1 COL3A1 GJB2 IGFBP3 SEMA5A THBS1 RASL12 CPED1 CHI3L1 KIF18A DEPDC1 COL12A1 SLC28A3 PPP1R14C RBM47 SYK SYNE1 ANLN MITF PGM5 FXYD6 ZNF727 PTGER3 SYNPO2 SLC52A2 RORA LAMB3 MAOB CPA3 MCM4 EFHD1 MMP15 CBX7 ANKRD29 CNTN1 PDZK1IP1 PRKG1 ELOVL4 DTL TFRC GATA2 LSR FHL1 UBE2C TTC39A PDE5A STC2 IDH2 CNTN3 TK1 CAPN6 CAMSAP3 SNCA FGF13 WNT4 BNC2 KIF23 NAP1L3 AEBP1 DNAJC12 HJURP NAP1L2 TSPAN2 ARHGAP20 LRRC17 ADGRA2 ESRP1 TLE4 IRS2 PMP22 SELENOM PCDHB7 FKBP7 TGFB1I1 RNF183 SACK1D RBMS3 JAZF1 PID1 TMEM45B TAFA5 POSTN GEM CXADR PCLAF AKAP12 CALCRL MND1 CYBA LIPG C1orf53 HOXA10 DPY19L2 MOXD1 RASD1 TIMP2 RAD51 ZBTB7B TGFA NPY1R LUM TMEM119 CLIP3 ETS2 ITM2A CDCA3 GJC1 BMERB1 RHOJ ALDH3B2 SLC39A6 PARPBP PLS1 AK4 DHCR24 ADGRG1 CENPK CHRD MME CNRIP1 TMEM139 CRIP1 NUDT11 GALNT3 PCSK5 LEPR ADH1B PAMR1 CCNB1 TMUB1 YPEL4 AVPR1A ITGB4 DDR2 MMP16 PIP5K1B SETBP1 NEDD4 TRO ASF1B GTSE1 LTBP4 C1orf116 ESRP2 PAX8 RBM20 STK26 BCL2 APOC1 TROAP MGP CTSS MYOCD DCHS1 ZDHHC12 INAVA CCND2 MTHFD2 PTPRR CNN1 MYH14 STAT1 LRRC8E ABCG2 TRMT9B MRGPRF HNMT TNFAIP2 RTKN DENND2A NEK2 SCNN1A PGAP4 DPP6 LAMP3 CENPE SLC33A2 GPM6A ADAMTS5 CXCL8 TACC1 PLA2R1 LYPLAL1 TRPC1 CTSK PDZRN3 AOPEP EPB41L5 NAALAD2 KRT17 EDNRB FBLN1 GASK1B TCF4 PCDH18 KISS1R DSEL NRG2 ABCA8 CDCA8 NQO1 AP1M2 KRT18 HSPB7 PTPRF ACACB LMOD1 C1S PAK3 FAXDC2 TOP2A PCCB GUCY1A2 NECTIN2 ADAMTS2 ID3 SPARCL1 LCN2 NEXMIF BHMT2 DLGAP5 JPT1 ZNF366 ADAMDEC1 TLCD1 GPR37 NR4A1 SERINC2 SUSD4 ZEB1 RASSF8 ST6GALNAC3 CAVIN2 IGDCC3 TJP3 COL5A1 ATAD2 BMP2 TGFBR3 MYCT1 CENPV EFEMP1 SLC7A2 ELF3 MDFIC FOS DBNDD1 ELMO3 SYTL1 CAV1 WNT2 HTR2B CORO2A NCAM1 CHAC2 RAD51AP1 ADAMTS19 IL4I1 ZBTB16 VNN1 KPNA2 PALLD KIFC2 SMAD9 LRRN4CL KLF5 PABPC4L CFB TUB RORB PTTG1 C19orf33 PPP1R1B GRB14 GRHL1 TFPI ADIRF SERPINA1 SALL1 PCDHB4 COL21A1 EMILIN1 RYR3 KRTCAP3 FOXC1 SLC16A3 PRR11 IGSF9 CKS2 FAM3B NDN SLC29A2 TRIM23 CCL21 MYH11 ADAMTSL3 PRICKLE1 YWHAE FOXL2 STON1 PSAT1 CSPG5 PRR15L LRFN5 CDCA2 COPE SBNO2 FSTL1 BLACAT1 DUSP1 HBA2 S100A2 FUT3 MCOLN3 LRCH2 REEP1 UHRF1 IFI30 ST14 SGPP2 PCDHB5 HSPA12B EZH2 ALYREF CDKN1C SHISA6 CPXM1 PYGO1 PI15 GREM1 PHF21B ZFPM2 HOXD11 PPIF GDF7 MFAP4 KIF2C SLC7A5 LOC728392 PKMYT1 SVEP1 HOXA3 CCN1 CLDN7 SERP2 BUB1B STARD13 TCEAL2 C8orf88 ZBTB42 PI3 RERG CP HIC1 PMEPA1 CRACR2B MYLK PCDHB15 GINS1 CDH11 ZCCHC12 COLEC12 HILPDA CACNA1D GPR22 DORIP1 OLFML2A PRSS12 GALE ADGRL3 DPP3 RNF180 PROM2 EPPK1 COL8A1 SRPX TMOD1 SPP1 VPS37A WDR86 BCAM CDKN2A ARL10 RPRM CAPN13 HBB FAM110B MKI67 USP51 SLC39A4 TSPYL5 KIF14 CCND1 PGK1 SLC12A8 RAB11FIP4 SAMD4A CDC25C ANO4 PRTG CYP4X1 TMEM200A COL15A1 CSDC2 CACNA1G CD74 MSLN ANO9 CGNL1 PAX2 PRDM6 CBX4 TRPM4 PIMREG SFRP1 PTGFR PDGFD NRP1 FBLN5 ST6GAL2 EPB41L3 CXCL10 CALR PRDM5 MYL9 OLFML1 CGN S100A11 TAGLN TMC5 ANKRD22 CXCL11 EIF1 ERO1B PKM PARM1 ITPR1 PLPP1 ESM1 SRSF6 OGN C1orf210 CYS1 RASGRP2 PKHD1L1 SLC2A13 MAZ SNCAIP JAM3 PSD4 CACNA2D1 S1PR3 JPH2 PCDHB16 TCEAL7 CDH13 GFUS MAMDC2 EFNB3 RGS2 NDNF PBK PCDH10 TWIST1 KIF20A MMP9 S100A8 EVC PRR16 SLPI FRMD6 C14orf132 PDGFRB KIAA1210 STXBP2 EDNRA LAMA4 AKT3 GULP1 HOXD10 CXCL5 C6orf132 C11orf96 MGST1 CLIC2 VGLL3 ZNF711 ATP6V1C2 ATP8B2 SLC25A39 JCAD E2F8 BACH2 SACK1H MFAP5 TXNIP CDKN3 GMDS CRISPLD2 SLC16A7 IGF2BP3 ECPAS SLC18A2 CENPF TXNL1 ERICH3 ENPP2 PEG3 NT5E SAPCD2 FBN1 PRAME SNAI2 RSPO3 ASPN GLT8D2 TMT1B EIF5A ALDH1A2 SHISAL1 GGT6 ATF3 PAQR4 ZNF521 IL33 C3orf70 IRAG1 SOBP LPAR1 ACTG2 SLC25A10 GZMK BUB1 DPT BEX1 KRT19 BSPRY POU6F1 TPX2 KIF18B SCGB1D2 NR2F2 LAMA2 HGF GREM2 EDN3 KDF1 DLC1 C1QTNF7 EFS PPP1R14B ADCY1 GHR MMP12 SGIP1 AURKB JUN FXYD1 NID1 UBE2T OMD ADAM33 XDH FOSB DCN CLDN4 RIPOR2 MMP11 ABCB1 ENPEP PLN CLMP ZC3H12B NIBAN2 KLHDC1 RBM24 S100A9 LRRK2 EBF1 HPGD ANPEP TIMP3 SSBP2 PRRX1 HOMER2 TGM2 SMPDL3A NR2F1 ATP1A2 FXYD3 ARMCX4 RDH10 CDK16 FOXM1 MXRA8 KATNAL1 SERPINA3 SPINT1 TRIM29 CDT1 PTN EPN3 OSR2 H3-3B TMPRSS3 CEACAM6 AP2A1 MAD2L1 CXCL12 TWIST2 GRIA2 SNAP25 ADAM22 SMOC2 FKBP8 LMNB1 ABI3BP IFI6 SCUBE2 CA11 ARHGAP28 TMEM125 SPART TNXB DIO2 C1GALT1C1L ADGRD1 ITCH ZCCHC24 RHPN1 NLGN1 SNED1 ALDH1A1 ZNF516 MUC1 CCNB2 CHRDL2 HK2 NFATC4 MAL DSC2 RHBDF2 NRXN2 FBXO32 PGAP6 P2RY14 PRC1 HLF PKP3 IL1RAP TFF3 BAIAP2L1 SFN FANCI AFF3 SPC25 MSRB3 DYNC2H1 HDGFL3 KIF11 CENPA FGF2 NUF2 TFAP2A CSTA PHLDA2 SHCBP1 MELK RNF144A KIF4A CCBE1 TMSB15B C1QA BOP1 RECK PTCH1 FAM162B ARHGAP6 TRIM9 THEM6 GRINA MASP1 ACKR1 SUSD2 JAM2 IL1RN SOCS2 CNTNAP1 CCDC85A P2RY1 KNL1 ENPP1 SEL1L3 WFDC1 TMC6 GSPT2 NXPE3 SORBS1 CACNA1C WIF1 TTK OLFML3 MEX3B COL4A6 RNF19B PDGFRA ST6GALNAC5 TMEM35A RBFOX2 KCNJ8 H3C10 ANTXR2 PAPPA EXO1 TBX3 GAS1 FASN CORO1B ARMH4 MEF2C CCN2 PPP1R12B CHRDL1 SLC26A7 MAPK13 TEK HOXA11 BCHE ANO5 PWWP3B COX7A1 AGRN TRH CD82 EFHD2 GPRASP1 EMCN FLRT1 CALD1 KRT7 TMEM265 ARHGDIA TSHZ3 RNASE4 RAMP1 KANK2 PTCHD1 ZBTB7C ESPN ZWINT HMGA1 PURG SLC47A1 SFRP4 ATP8B4 CDC6 SMPDL3B ST8SIA1 PLK1 DEPDC1B DIXDC1 CREBRF KYNU TM7SF2 IGFBP6 COL14A1 PRRG2 MAF ABRACL GRIN2D SLC8A1 UCP2 RRM2 KIF15 ESPL1 FOXP2 AOC1 HOXD1 SLC24A3 WNT5A RIPOR3 SLC4A11 CXCL17 CCDC80 KDR FGF7 GALNT6 LDB2 ANGPTL1 LIN7A ACTA2 SIX1 CLDN3 MMRN1 CCDC50 PTPRD OLFM1 EPS8L1 NBEA TRPC4 KLHL13 RECQL4 TMPRSS4 MICU3 BIRC5 ISLR ERO1A FBXL7 BBLN C12orf56 NTRK3 ID1 KIF26A HSD17B6 SLC7A11 PRRG4 PKIB DSP SYTL4 ASPM

Column: 13046_2017_536_MOESM8_ESM.docx-0-GeneName
Caption: (2-fold) in each cell line (Additional file 7: Table S11, Table S12; Additional file **8**)  Figure S5: Volcano plot displaying differential expressed genes between siFOXM1 and siControl OSPC2 cells. Table S13: List of down-regulated genes in siFOXM1 OSPC2 cells. Table S14: List of up-regulated genes in siFOXM1 OSPC2 cells. (DOCX 260 kb)
Genes (55): FOXM1 POTEM WSB2 GNG11 RAN UBB POTEE DDAH1 RPL4 TRIB1 UBC ZBED2 RPL26 RPL24 RPL7 RPL11 CCT3 HOXB6 B4GALNT1 RPL21 LTAP1 PGK1 CCT4 FABP6 ODC1 DNAJB6 FGFBP1 EDN1 CCN1 RBM8A KPNA2 PSMC1 TUBA1A ANXA2 CXCR4 TMSB4X RPL22L1 RPL17 PSMA7 F3 TPT1 MSS51 CIAO2A RPL5 RPS23 RPIA CCNB1 APOO CA2 H2AZ1 MT-CO2 EBNA1BP2 PPIA PRPS1 H3-3A

Column: 13046_2017_536_MOESM8_ESM.docx-1-GeneName
Genes (245): TMEM229B HIP1 FAM24B MSX1 TCF7L1 TMEM209 FZD7 CCDC146 ALDH7A1 NEURL3 TK2 HEG1 POLR3E SPON2 ID2 TGFB2 WASF1 LBH ZNF592 ZFHX3 LSM14A RAB26 RUNX2 RELL1 YPEL1 TACC2 ZNRF3 SLC22A15 KDM4D MEGF6 MAP2K6 PNRC1 PXK HS6ST1 CDAN1 TESMIN IRS2 SEMA4F EGFR RALGPS1 RETREG2 NICN1 GXYLT2 WNT5A CAMK2G SMCO2 CNKSR3 CBLN3 NLGN4X CYBRD1 LYPD6 SSBP2 GSTO2 LHX6 FBXO11 STEAP3 TBL1Y CNPY4 YWHAH IL11RA ANXA8L1 RNF144A BCOR SFT2D3 ZC3HAV1 TNS1 FZD1 TSPAN10 PRRX2 TBL1X C1R ANO10 FHIP2A BCL2L15 SMAD6 CYRIA FOXA2 SNX27 H2BW2 THBS4 GDF11 SLC25A40 SACK1E TET1 EPB41L1 SNTB1 MXI1 HOXA2 ZDHHC20 EMP2 HOXA4 ZNF850 TMEM50B SAR1B NR2F1 TCF7 RHEX C17orf107 SLC41A1 SNX18 DKK3 PLEKHM1 AMIGO2 SLC22A23 HOXA5 CCDC149 FBXO17 HSPA12A FAAH2 SNCA ALDH9A1 SNRNP27 ZNF319 CYFIP2 LHX2 CC2D2A LRRC75A CABLES2 TOP1MT AAK1 CMPK2 C2orf15 ALPK3 KLK7 RBM33 ATP6V1E2 RIMS3 MRAS ASAP3 TRPV1 PAQR5 IRF2BPL IQSEC1 PTPN3 RBM20 VGLL4 HS2ST1 GSDMB SEMA4D ALDH5A1 METTL16 BMERB1 EPHB2 TFAP2A RAB15 LOC728392 LMTK2 IL20RB MLXIPL F2R DHTKD1 TMEM63C GAREM2 RNF213 NINL TRMT2B ABHD1 RFX2 ADCY9 SLC16A2 THG1L MNMIP1 MECP2 PMP22 SOX2 SOWAHA IGF2 AGR2 KIAA1671 AFF1 OTX1 LRRK1 CMTM1 GPC4 QKI UCK1 ILF3 PHF12 TNFSF10 MPP2 TTC39C PXYLP1 ZCCHC24 ZBTB47 ARID1B IGFBP7 R3HDM1 PDPR SLC16A6 RAPGEF3 ZRSR2 TMOD1 CRLF1 AQP1 DNMT1 RASSF2 DEPTOR GPER1 HOXA6 FGFR3 DENND5B HNRNPUL1 FHDC1 SETBP1 NFIB PHF8 EVC IFNAR2 SEPTIN6 ASPRV1 RIMBP3 SLC2A5 PRKAR2B ASH1L PLPP6 NPAS2 WHAMM BCL2L11 CYB5R4 ZCCHC3 RHOQ PSPC1 KCNMB4 ZHX3 CHST15 MTHFR ATP9A SMO CLMN TNRC6A TIMP3 LRP4 AMER1 DTX4 SH3PXD2A HERPUD2 PANK3 RMC1 CD14 PRR15L BEND7 RAB3A RORC SLCO3A1 FGD3

Column: 13046_2017_536_MOESM7_ESM.docx-0-GeneName
Caption: significance (P < 0.001) and fold difference (2-fold) in each cell line (Additional file **7**)  Figure S4: Volcano plot displaying differential expressed genes between siFOXM1 and siControl EOC-CC1 cells. Table S11: List of down-regulated genes in siFOXM1 EOC-CC1 cells. Table S12: List of up-regulated genes in siFOXM1 EOC-CC1 cells. (DOCX 160 kb)
Genes (18): STMN3 BAMBI PPP1R3F NEURL1B CIAO2A DDAH1 TROAP APOO DNAJB6 NDE1 PTHLH SRD5A1 FOXM1 COL1A1 TMEM185B TRIB1 MAX IRAK2

Column: 13046_2017_536_MOESM7_ESM.docx-1-GeneName
Genes (45): CHST15 FOXO3 DNMT1 STEAP3 PANK3 SAR1B CLIC5 IL17RD AKAP8 BLTP2 ILF3 MFSD6 RNF144A IL6 FNBP1 SEMA4F YWHAH EMP2 DRAM1 ALDH9A1 LSM14A CCDC149 RUNX2 ZBTB47 LBH SLC41A1 SNRNP27 EIF4E2 TMEM50B PXYLP1 SNX27 TFAP2C NFIB SH3PXD2A MYB ANO10 ARG2 THG1L METTL16 ARID1B PHLDA1 POLR3E TEAD1 WHAMM KCNS3
